Paper: PMC10958675
Source: Rummagene, which extracts columns of genes from supplementary tables. Genes are given as human symbols even where the study used another organism, and not in the table's order.

Column: CAC2-44--s001.xlsx-Table_S9-Supplementary_Table_S9_Primer_sequences_used_in_this_study
Genes (14): ACTA2, COL5A1, COL7A1, DDR1, EGFR, FN1, GAPDH, ITGA2, ITGA3, LAMA3, LAMB3, S100A2, SERPINE2, TNC
